Paper: PMC12892102
Source: Rummagene, which extracts columns of genes from supplementary tables. Genes are given as human symbols even where the study used another organism, and not in the table's order.

Column: Supplementaryfile2.docx-0-Target
Genes (10): PTPRC CD8A CD69 KLRG1 CD4 CD44 IL7R MRC1 CD86 SELL
